Paper: PMC2799467
Source: Rummagene, which extracts columns of genes from supplementary tables. Genes are given as human symbols even where the study used another organism, and not in the table's order.

Column: ehp-117-1919.nxml--Gene
Caption: untranslated region (UTR), and 10 kb downstream from 3′ UTR. Polymorphisms are listed in **Table 1**  Association of NO2 (per 10 μg/m3) and asthma prevalence according to polymorphisms in ECRHS IIGSTM1GSTT1GSTP1NQO1TLR4TNFAADRB2
Genes (7): TNF ADRB2 TLR4 NQO1 GSTP1 GSTM1 GSTT1
